Paper: PMC10905836
Source: Rummagene, which extracts columns of genes from supplementary tables. Genes are given as human symbols even where the study used another organism, and not in the table's order.

Column: 12879_2024_9040_MOESM1_ESM.docx-0-Supplementary_Table_1_The_detail_information_of_22_Candidate_gene_SNPs
Genes (10): FOXP4, IFIH1, IFNAR2, MX1, OAS1, OAS3, RIGI, TLR3, TLR7, TYK2

Column: 12879_2024_9040_MOESM1_ESM.docx-1-Supplementary_Table_2_Genotype_and_allele_distributions_of_candidate_SNPs_between_the_two_groups; 12879_2024_9040_MOESM1_ESM.docx-2-Supplementary_Table_3_Multivariable_logistic_regression_analysis_adjusted_for_age_gender_and_comorbidities; 12879_2024_9040_MOESM1_ESM.docx-3-Supplementary_Table_4_Multivariable_logistic_regression_analysis_of_20_candidate_variants_in_different_gender_groups
Genes (9): FOXP4, IFIH1, IFNAR2, MX1, OAS1, OAS3, RIGI, TLR3, TYK2
